Paper: PMC8110583 (part 3 of 7)
Source: Rummagene, which extracts columns of genes from supplementary tables. Genes are given as human symbols even where the study used another organism, and not in the table's order.

Column: 41467_2021_22648_MOESM4_ESM.xlsx-MDM2_G401vsT47D-gene
Caption: in a human-induced pluripotent stem cell (iPSC)-derived neuronal cell line (glutamatergic patterned induced neurons [GPiNs]**2**)  Supplementary Data 2
Genes (311): ABCF1, ACTB, ACTBL2, ACTN4, ALYREF, ARGLU1, ARID3B, ATAD3A, ATP5F1A, ATP5F1B, ATP5PO, ATXN2L, BCLAF1, C1orf35, CAPRIN1, CAPZA1, CAPZA2, CAPZB, CFL1, CGNL1, CHD2, CKAP4, CKB, COL11A1, CRMP1, CRYAB, CSPG4, CT45A6, DAZAP1, DBN1, DCX, DDX1, DDX17, DDX41, DDX5, DDX56, DDX6, DECR1, DHX15, DHX30, DHX9, DPYSL2, EEF1A1, EFHD1, EFHD2, EIF2S2, EIF4A1, ELAVL1, ENO1, EPB41, EPB41L3, EPB41L5, ERH, EWSR1, FAM120A, FAM133A, FARP1, FAU, FLII, FLNA, FMR1, FRG1, FTSJ3, FUBP3, FUS, FXR1, FXR2, G3BP1, G3BP2, GAP43, GAPDH, GJA1, GNL3, GSTP1, H1-0, H1-10, H1-3, H1-5, H2AZ2, H2BC21, H3-3A, H4C1, HADHA, HMGA2, HNRNPA0, HNRNPA1, HNRNPA2B1, HNRNPA3, HNRNPC, HNRNPD, HNRNPDL, HNRNPH1, HNRNPH3, HNRNPK, HNRNPL, HNRNPM, HNRNPU, HNRNPUL1, HNRNPUL2, HSP90AB1, HSP90B1, HSPA12A, HSPA1B, HSPA5, HSPA8, HSPA9, HSPB1, HSPD1, IGF2BP1, IGF2BP2, IGF2BP3, IGFBP5, ILF2, ILF3, IMMT, INA, KHDRBS1, KHSRP, LARP1, LMNA, LMNB1, LRRC59, LRRFIP2, LUC7L2, LUC7L3, LUZP1, MACROH2A1, MAP1B, MAP2, MAP6, MATR3, MDM2, MGP, MOV10, MPRIP, MVP, MYH10, MYH14, MYH9, MYL12B, MYL6, MYL6B, MYO18A, MYO1C, MYO1D, NAP1L1, NCBP1, NEFL, NEFM, NES, NKAP, NKAPD1, NONO, NOP16, NPM1, NUCLEOLIN, NUFIP2, P4HB, PABPC1, PABPC4, PARP1, PAWR, PCBP2, PFN1, PGAM5, PGK1, PHF6, PHLDB1, PKM, PLCB2, PLCD3, POLDIP3, PPIA, PPP1CA, PPP1R12A, PRDX1, PRP4K, PRPH, PRRC2A, PRRC2C, PRSS1, PSPC1, PTBP1, RAI14, RBM14, RBM39, RBMX, RP9, RPL10, RPL10A, RPL11, RPL12, RPL13, RPL14, RPL15, RPL17, RPL18, RPL18A, RPL19, RPL22, RPL23, RPL23A, RPL24, RPL26, RPL27, RPL27A, RPL3, RPL31, RPL34, RPL35, RPL38, RPL4, RPL5, RPL6, RPL7, RPL7A, RPL8, RPL9, RPLP0, RPLP2, RPS10, RPS11, RPS13, RPS14, RPS15, RPS15A, RPS16, RPS17, RPS18, RPS19, RPS2, RPS20, RPS23, RPS24, RPS25, RPS26, RPS27, RPS28, RPS3, RPS3A, RPS4X, RPS5, RPS6, RPS7, RPS8, RPS9, RPSA, RRBP1, RTCB, SAFB, SATB1, SERPINH1, SF3B3, SFPQ, SLC25A3, SLC25A6, SLX9, SON, SPECC1L, SPTAN1, SPTBN1, SRP14, SRRM1, SRRM2, SRSF1, SRSF3, SRSF9, SSH1, SSRP1, SUPT16H, SVIL, SYNCRIP, SYNM, TAF15, TAF2, TCOF1, TFAM, TFG, THRAP3, TJP1, TMOD3, TMPO, TOP1, TOP2A, TOP2B, TPM1, TPM4, TRIM28, TRPS1, TSLIG3A, TSR1, TUBA1C, TUBB, TUBB3, TUBB4A, TUFM, UACA, UBAP2L, UBTF, UCHL1, UPF1, VRK1, WBP11, XRCC6, YBX1, YBX3, YTHDF2, YWHAQ, YWHAZ, ZCCHC17, ZNF593

Column: 41467_2021_22648_MOESM4_ESM.xlsx-MDM2_GPiNvsA375-gene
Caption: in a human-induced pluripotent stem cell (iPSC)-derived neuronal cell line (glutamatergic patterned induced neurons [GPiNs]**2**)  Supplementary Data 2
Genes (314): ABCF1, ACTB, ACTBL2, ACTN4, ALDH18A1, ALYREF, ANXA1, ARGLU1, ATAD3A, ATP5F1A, ATP5F1B, ATP5PO, ATXN2L, BASP1, BCLAF1, C1orf35, CAPRIN1, CAPZA1, CAPZA2, CAPZB, CFL1, CGNL1, CHD2, CKAP4, CKB, COL11A1, CRMP1, CSPG4, CT45A6, DAZAP1, DBN1, DCX, DDX1, DDX17, DDX41, DDX5, DDX56, DDX6, DECR1, DHX15, DHX30, DHX9, DPYSL2, DPYSL3, EEF1A1, EFHD2, EIF2S2, EIF4A1, ELAVL1, ENO1, EPB41, EPB41L3, EPB41L5, ERH, EWSR1, FAM120A, FAM133A, FARP1, FAU, FLII, FLNA, FMR1, FRG1, FTSJ3, FUBP3, FUS, FXR1, FXR2, G3BP1, G3BP2, GAP43, GAPDH, GJA1, GLB1, GNL3, GSTP1, H1-0, H1-10, H1-3, H1-5, H2AZ2, H2BC21, H3-3A, H4C1, HADHA, HMGA2, HNRNPA0, HNRNPA1, HNRNPA2B1, HNRNPA3, HNRNPC, HNRNPD, HNRNPDL, HNRNPH1, HNRNPH3, HNRNPK, HNRNPL, HNRNPM, HNRNPU, HNRNPUL1, HNRNPUL2, HSP90AB1, HSP90B1, HSPA12A, HSPA1B, HSPA5, HSPA8, HSPA9, HSPD1, IGF2BP1, IGF2BP2, IGF2BP3, IGFBP5, ILF2, ILF3, IMMT, INA, KHDRBS1, KHSRP, LARP1, LMNA, LMNB1, LRRC59, LRRFIP2, LUC7L2, LUC7L3, LUZP1, MACROH2A1, MAP1B, MAP2, MAP6, MAP7, MARCKS, MARK1, MATR3, MDM2, MGP, MOV10, MPRIP, MVP, MYH10, MYH14, MYH9, MYL12B, MYL6, MYL6B, MYO18A, MYO1C, MYO1D, NAP1L1, NCBP1, NEFL, NEFM, NES, NKAP, NKAPD1, NONO, NOP16, NPM1, NUCLEOLIN, NUFIP2, P4HB, PABPC1, PABPC4, PARP1, PAWR, PCBP2, PFN1, PGAM5, PGK1, PHF6, PHLDB1, PKM, PLCB2, PLCD3, POLDIP3, PPIA, PPP1CA, PPP1R12A, PRDX1, PRP4K, PRPH, PRRC2A, PRRC2C, PRSS1, PSPC1, PTBP1, RAI14, RBM14, RBM39, RBMX, RP9, RPL10, RPL10A, RPL11, RPL12, RPL13, RPL14, RPL15, RPL17, RPL18, RPL18A, RPL19, RPL22, RPL23, RPL23A, RPL24, RPL26, RPL27, RPL27A, RPL3, RPL31, RPL34, RPL35, RPL38, RPL4, RPL5, RPL6, RPL7, RPL7A, RPL8, RPL9, RPLP0, RPLP2, RPS10, RPS11, RPS13, RPS14, RPS15, RPS15A, RPS16, RPS17, RPS18, RPS19, RPS2, RPS20, RPS23, RPS24, RPS25, RPS26, RPS27, RPS28, RPS3, RPS3A, RPS4X, RPS5, RPS6, RPS7, RPS8, RPS9, RPSA, RRBP1, RTCB, SAFB, SATB1, SERPINH1, SF3B3, SFPQ, SLC25A3, SLC25A6, SLX9, SNCG, SON, SPECC1L, SPTAN1, SPTBN1, SRP14, SRRM1, SRRM2, SRSF1, SRSF3, SRSF9, SSH1, SSRP1, SUPT16H, SVIL, SYNCRIP, SYNM, TAF15, TAF2, TCOF1, TFG, THRAP3, TJP1, TMOD3, TMPO, TOP1, TOP2A, TOP2B, TPM1, TPM4, TRIM28, TRPS1, TSLIG3A, TSR1, TUBA1C, TUBB, TUBB3, TUBB4A, TUFM, UACA, UBAP2L, UBTF, UCHL1, UPF1, WBP11, XRCC6, YBX1, YBX3, YTHDF2, YWHAQ, YWHAZ, ZCCHC17, ZNF593

Column: 41467_2021_22648_MOESM4_ESM.xlsx-MDM2_GPiNvsG401-gene
Caption: in a human-induced pluripotent stem cell (iPSC)-derived neuronal cell line (glutamatergic patterned induced neurons [GPiNs]**2**)  Supplementary Data 2
Genes (312): ABCF1, ACTB, ACTBL2, ACTN4, ALYREF, ARGLU1, ARID3B, ATAD3A, ATP5F1A, ATP5F1B, ATP5PO, ATXN2L, BASP1, BCLAF1, C1orf35, CAPRIN1, CAPZA1, CAPZA2, CAPZB, CFL1, CGNL1, CHD2, CKAP4, CKB, COL11A1, CRMP1, CRYAB, CSPG4, DAZAP1, DBN1, DCX, DDX1, DDX17, DDX41, DDX5, DDX56, DDX6, DECR1, DHX15, DHX30, DHX9, DPYSL2, DPYSL3, EEF1A1, EFHD1, EFHD2, EIF2S2, EIF4A1, ELAVL1, ENO1, EPB41, EPB41L3, EPB41L5, ERH, EWSR1, FAM120A, FAM133A, FARP1, FAU, FLII, FLNA, FMR1, FRG1, FTSJ3, FUBP3, FUS, FXR1, FXR2, G3BP1, G3BP2, GAP43, GAPDH, GJA1, GNL3, GSTP1, H1-0, H1-10, H1-3, H1-5, H2AZ2, H2BC21, H3-3A, H4C1, HADHA, HMGA2, HNRNPA0, HNRNPA1, HNRNPA2B1, HNRNPA3, HNRNPC, HNRNPD, HNRNPDL, HNRNPH1, HNRNPH3, HNRNPK, HNRNPL, HNRNPM, HNRNPU, HNRNPUL1, HSP90AB1, HSP90B1, HSPA12A, HSPA1B, HSPA5, HSPA8, HSPA9, HSPB1, HSPD1, IGF2BP1, IGF2BP2, IGF2BP3, IGFBP5, ILF2, ILF3, IMMT, INA, KHDRBS1, KHSRP, LARP1, LMNA, LMNB1, LRRC59, LRRFIP2, LUC7L2, LUC7L3, LUZP1, MACROH2A1, MAP1B, MAP2, MAP6, MAP7, MARCKS, MARK1, MATR3, MDM2, MGP, MOV10, MPRIP, MVP, MYH10, MYH14, MYH9, MYL12B, MYL6, MYL6B, MYO18A, MYO1C, MYO1D, NAP1L1, NCBP1, NEFL, NEFM, NES, NKAP, NKAPD1, NONO, NOP16, NPM1, NUCLEOLIN, NUFIP2, P4HB, PABPC1, PABPC4, PARP1, PAWR, PCBP2, PFN1, PGAM5, PGK1, PHF6, PHLDB1, PKM, PLCB2, PLCD3, POLDIP3, PPIA, PPP1CA, PPP1R12A, PRDX1, PRP4K, PRPH, PRRC2A, PRRC2C, PRSS1, PSPC1, PTBP1, RAI14, RBM14, RBM39, RBMX, RP9, RPL10, RPL10A, RPL11, RPL12, RPL13, RPL14, RPL15, RPL17, RPL18, RPL18A, RPL19, RPL22, RPL23, RPL23A, RPL24, RPL26, RPL27, RPL27A, RPL3, RPL31, RPL34, RPL35, RPL38, RPL4, RPL5, RPL6, RPL7, RPL7A, RPL8, RPL9, RPLP0, RPLP2, RPS10, RPS11, RPS13, RPS14, RPS15, RPS15A, RPS16, RPS17, RPS18, RPS19, RPS2, RPS20, RPS23, RPS24, RPS25, RPS26, RPS27, RPS28, RPS3, RPS3A, RPS4X, RPS5, RPS6, RPS7, RPS8, RPS9, RPSA, RRBP1, RTCB, SAFB, SATB1, SERPINH1, SF3B3, SFPQ, SLC25A3, SLC25A6, SLX9, SNCG, SON, SPECC1L, SPTAN1, SPTBN1, SRP14, SRRM1, SRRM2, SRSF1, SRSF3, SRSF9, SSH1, SUPT16H, SVIL, SYNCRIP, SYNM, TAF15, TAF2, TCOF1, TFG, THRAP3, TJP1, TMOD3, TMPO, TOP1, TOP2A, TOP2B, TPM1, TPM4, TRIM28, TRPS1, TSLIG3A, TSR1, TUBA1C, TUBB, TUBB3, TUBB4A, TUFM, UACA, UBAP2L, UBTF, UCHL1, UPF1, WBP11, XRCC6, YBX1, YBX3, YTHDF2, YWHAQ, YWHAZ, ZCCHC17, ZNF593

Column: 41467_2021_22648_MOESM4_ESM.xlsx-MDM2_GPiNvsT47D-gene
Caption: in a human-induced pluripotent stem cell (iPSC)-derived neuronal cell line (glutamatergic patterned induced neurons [GPiNs]**2**)  Supplementary Data 2
Genes (306): ABCF1, ACTB, ACTBL2, ACTN4, ALYREF, ARGLU1, ARID3B, ATAD3A, ATP5F1A, ATP5F1B, ATP5PO, ATXN2L, BASP1, BCLAF1, C1orf35, CAPRIN1, CAPZA1, CAPZA2, CAPZB, CFL1, CGNL1, CHD2, CKAP4, CKB, COL11A1, CRMP1, CSPG4, CT45A6, DBN1, DCX, DDX1, DDX17, DDX41, DDX5, DDX56, DDX6, DECR1, DHX15, DHX30, DHX9, DPYSL2, DPYSL3, EEF1A1, EFHD1, EFHD2, EIF2S2, EIF4A1, ELAVL1, ENO1, EPB41, EPB41L3, EPB41L5, ERH, EWSR1, FAM120A, FAM133A, FARP1, FAU, FLII, FLNA, FRG1, FTSJ3, FUBP3, FUS, FXR1, FXR2, G3BP1, G3BP2, GAP43, GAPDH, GJA1, GNL3, GSTP1, H1-0, H1-10, H1-3, H1-5, H2AZ2, H2BC21, H3-3A, H4C1, HADHA, HMGA2, HNRNPA0, HNRNPA1, HNRNPA2B1, HNRNPA3, HNRNPC, HNRNPD, HNRNPDL, HNRNPH1, HNRNPH3, HNRNPK, HNRNPL, HNRNPM, HNRNPU, HNRNPUL1, HNRNPUL2, HSP90AB1, HSP90B1, HSPA12A, HSPA1B, HSPA5, HSPA8, HSPA9, HSPB1, HSPD1, IGF2BP1, IGF2BP2, IGF2BP3, IGFBP5, ILF2, ILF3, INA, KHDRBS1, LARP1, LMNA, LMNB1, LRRC59, LRRFIP2, LUC7L2, LUC7L3, LUZP1, MACROH2A1, MAP1B, MAP2, MAP6, MAP7, MARCKS, MARK1, MATR3, MDM2, MGP, MOV10, MPRIP, MVP, MYH10, MYH14, MYH9, MYL12B, MYL6, MYL6B, MYO18A, MYO1C, MYO1D, NAP1L1, NEFL, NEFM, NES, NKAP, NKAPD1, NONO, NOP16, NPM1, NUCLEOLIN, NUFIP2, P4HB, PABPC1, PABPC4, PARP1, PAWR, PCBP2, PFN1, PGAM5, PGK1, PHF6, PHLDB1, PKM, PLCB2, PLCD3, POLDIP3, PPIA, PPP1CA, PPP1R12A, PRDX1, PRP4K, PRPH, PRRC2A, PRRC2C, PRSS1, PSPC1, PTBP1, RAI14, RBM14, RBM39, RBMX, RP9, RPL10, RPL10A, RPL11, RPL12, RPL13, RPL14, RPL15, RPL17, RPL18, RPL18A, RPL19, RPL22, RPL23, RPL23A, RPL24, RPL26, RPL27, RPL27A, RPL3, RPL31, RPL34, RPL35, RPL38, RPL4, RPL5, RPL6, RPL7, RPL7A, RPL8, RPL9, RPLP0, RPLP2, RPS10, RPS11, RPS13, RPS14, RPS15, RPS15A, RPS16, RPS17, RPS18, RPS19, RPS2, RPS20, RPS23, RPS24, RPS25, RPS26, RPS27, RPS28, RPS3, RPS3A, RPS4X, RPS5, RPS6, RPS7, RPS8, RPS9, RPSA, RRBP1, RTCB, SAFB, SATB1, SERPINH1, SF3B3, SFPQ, SLC25A3, SLC25A6, SLX9, SNCG, SON, SPECC1L, SPTAN1, SPTBN1, SRP14, SRRM1, SRRM2, SRSF1, SRSF3, SRSF9, SSH1, SSRP1, SUPT16H, SVIL, SYNCRIP, TAF15, TAF2, TCOF1, TFAM, TFG, THRAP3, TJP1, TMOD3, TMPO, TOP1, TOP2A, TOP2B, TPM1, TRPS1, TSLIG3A, TSR1, TUBA1C, TUBB, TUBB3, TUBB4A, TUFM, UACA, UBAP2L, UBTF, UCHL1, UPF1, VRK1, WBP11, XRCC6, YBX1, YWHAQ, YWHAZ, ZCCHC17, ZNF593

Column: 41467_2021_22648_MOESM4_ESM.xlsx-MDM2_T47DvsA375-gene
Caption: in a human-induced pluripotent stem cell (iPSC)-derived neuronal cell line (glutamatergic patterned induced neurons [GPiNs]**2**)  Supplementary Data 2
Genes (314): ABCF1, ACTB, ACTBL2, ACTN4, ALDH18A1, ALYREF, ANXA1, ARGLU1, ARID3B, ATAD3A, ATP5F1A, ATP5F1B, ATP5PO, ATXN2L, BASP1, BCLAF1, C1orf35, CAPRIN1, CAPZA1, CAPZA2, CAPZB, CFL1, CGNL1, CHD2, CKAP4, CKB, COL11A1, CRMP1, CSPG4, CT45A6, DAZAP1, DBN1, DCX, DDX1, DDX17, DDX41, DDX5, DDX56, DDX6, DECR1, DHX15, DHX30, DHX9, DPYSL2, EEF1A1, EFHD1, EFHD2, EIF2S2, EIF4A1, ELAVL1, ENO1, EPB41, EPB41L3, EPB41L5, ERH, EWSR1, FAM120A, FAM133A, FARP1, FAU, FLII, FLNA, FMR1, FRG1, FTSJ3, FUBP3, FUS, FXR1, FXR2, G3BP1, G3BP2, GAP43, GAPDH, GJA1, GLB1, GNL3, GSTP1, H1-0, H1-10, H1-3, H1-5, H2AZ2, H2BC21, H3-3A, H4C1, HADHA, HMGA2, HNRNPA0, HNRNPA1, HNRNPA2B1, HNRNPA3, HNRNPC, HNRNPD, HNRNPDL, HNRNPH1, HNRNPH3, HNRNPK, HNRNPL, HNRNPM, HNRNPU, HNRNPUL1, HNRNPUL2, HSP90AB1, HSP90B1, HSPA1B, HSPA5, HSPA8, HSPA9, HSPB1, HSPD1, IGF2BP1, IGF2BP2, IGF2BP3, IGFBP5, ILF2, ILF3, IMMT, INA, KHDRBS1, KHSRP, LARP1, LMNA, LMNB1, LRRC59, LRRFIP2, LUC7L2, LUC7L3, LUZP1, MACROH2A1, MAP1B, MAP2, MAP6, MARCKS, MATR3, MDM2, MGP, MOV10, MPRIP, MVP, MYH10, MYH14, MYH9, MYL12B, MYL6, MYL6B, MYO18A, MYO1C, MYO1D, NAP1L1, NCBP1, NEFL, NEFM, NES, NKAP, NKAPD1, NONO, NOP16, NPM1, NUCLEOLIN, NUFIP2, P4HB, PABPC1, PABPC4, PARP1, PAWR, PCBP2, PFN1, PGAM5, PGK1, PHF6, PHLDB1, PKM, PLCB2, PLCD3, POLDIP3, PPIA, PPP1CA, PPP1R12A, PRDX1, PRP4K, PRPH, PRRC2A, PRRC2C, PRSS1, PSPC1, PTBP1, RAI14, RBM14, RBM39, RBMX, RP9, RPL10, RPL10A, RPL11, RPL12, RPL13, RPL14, RPL15, RPL17, RPL18, RPL18A, RPL19, RPL22, RPL23, RPL23A, RPL24, RPL26, RPL27, RPL27A, RPL3, RPL31, RPL34, RPL35, RPL38, RPL4, RPL5, RPL6, RPL7, RPL7A, RPL8, RPL9, RPLP0, RPLP2, RPS10, RPS11, RPS13, RPS14, RPS15, RPS15A, RPS16, RPS17, RPS18, RPS19, RPS2, RPS20, RPS23, RPS24, RPS25, RPS26, RPS27, RPS28, RPS3, RPS3A, RPS4X, RPS5, RPS6, RPS7, RPS8, RPS9, RPSA, RRBP1, RTCB, SAFB, SATB1, SERPINH1, SF3B3, SFPQ, SLC25A3, SLC25A6, SLX9, SON, SPECC1L, SPTAN1, SPTBN1, SRP14, SRRM1, SRRM2, SRSF1, SRSF3, SRSF9, SSH1, SSRP1, SUPT16H, SVIL, SYNCRIP, SYNM, TAF15, TAF2, TCOF1, TFAM, TFG, THRAP3, TJP1, TMOD3, TMPO, TOP1, TOP2A, TOP2B, TPM1, TPM4, TRIM28, TRPS1, TSLIG3A, TSR1, TUBA1C, TUBB, TUBB3, TUBB4A, TUFM, UACA, UBAP2L, UBTF, UCHL1, UPF1, VRK1, WBP11, XRCC6, YBX1, YBX3, YTHDF2, YWHAQ, YWHAZ, ZCCHC17, ZNF593

Column: 41467_2021_22648_MOESM4_ESM.xlsx-PTENvsIgG_A375-gene
Caption: in a human-induced pluripotent stem cell (iPSC)-derived neuronal cell line (glutamatergic patterned induced neurons [GPiNs]**2**)  Supplementary Data 2
Genes (613): AARS1, ABCF1, ACAT1, ACIN1, ACSL3, ACTA1, ACTB, ACTBL2, ACTN1, ACTN3, ACTN4, ACTR3, ADAR, AGR2, AHCY, AHNAK, AKAP8, ALDH18A1, ALDH1A3, ALDOA, ALDOC, ALYREF, AMOTL2, ANXA1, ANXA2, AP2A1, APRT, ARF3, ARGLU1, ARHGDIA, ATAD3A, ATAD3B, ATIC, ATP1A1, ATP1A2, ATP5F1A, ATP5F1B, ATP5F1C, ATP5PB, ATP5PO, ATXN2, ATXN2L, BANF1, BASP1, BCLAF1, BRIX1, C1QBP, C1orf35, CALR, CALU, CAP1, CAPRIN1, CAPZA1, CAPZB, CASC3, CAVIN1, CBX3, CBX5, CCT2, CCT3, CCT4, CCT5, CCT6A, CCT8, CDC37, CDC5L, CDV3, CFL1, CGN, CGNL1, CHAF1B, CHD1, CHD4, CHD7, CHERP, CHLSN, CIRBP, CKAP4, CLIC1, CLTC, CNOT12, COL11A1, CORO1B, CRIP2, CRMP1, CRYAB, CRYBG1, CSE1L, CSPG4, CT45A6, CTBP2, CTNNA1, CTNNB1, CTNND1, CTSD, CTTN, CUX1, DAZAP1, DBN1, DCX, DDX1, DDX17, DDX21, DDX28, DDX3X, DDX3Y, DDX41, DDX5, DDX56, DDX6, DECR1, DHX15, DHX30, DHX9, DIMT1, DNAJB11, DNAJC9, DPYSL2, DPYSL3, DSG2, DYNLL1, EBNA1BP2, ECH1, EDC4, EEF1A1, EEF1A2, EEF1D, EEF1G, EEF2, EFHD1, EFHD2, EFTUD2, EIF2S1, EIF2S2, EIF2S3, EIF4A1, EIF4A3, EIF4G1, EIF5A, EIF6, ELAVL1, ELOA, EMD, ENO1, EPB41, EPB41L3, EPB41L5, EPRS1, ERH, ETFA, EWSR1, FAM120A, FARP1, FASN, FAU, FEN1, FKBP4, FLII, FLNA, FMR1, FTSJ3, FUBP1, FUBP3, FUS, FXR1, FXR2, G3BP1, G3BP2, GANAB, GAP43, GAPDH, GATA3, GATAD2B, GDI1, GJA1, GLUD1, GNL3, GRHL2, GRN, GSTP1, GTPBP4, H1-0, H1-10, H1-3, H1-5, H2AC20, H2AZ2, H2BC18, H2BC21, H3-3A, H4C1, HADHA, HADHB, HDAC1, HDAC2, HDGF, HMGA1, HMGA2, HMGB1, HNRNPA0, HNRNPA1, HNRNPA2B1, HNRNPA3, HNRNPAB, HNRNPC, HNRNPD, HNRNPDL, HNRNPF, HNRNPH1, HNRNPH2, HNRNPH3, HNRNPK, HNRNPL, HNRNPM, HNRNPR, HNRNPU, HNRNPUL1, HNRNPUL2, HSD17B10, HSP90AA1, HSP90AB1, HSP90B1, HSPA1B, HSPA4, HSPA5, HSPA8, HSPA9, HSPB1, HSPD1, IDH1, IDH2, IGF2BP1, IGF2BP2, IGF2BP3, ILF2, ILF3, IMMT, IMPDH2, INA, JPT1, JUP, KHDRBS1, KHSRP, KIF23, KPNA2, KPNB1, KTN1, LACTB, LARP1, LDHA, LDHB, LEMD2, LEMD3, LIG3, LIMA1, LLPH, LMNA, LMNB1, LMNB2, LMO7, LRPPRC, LRRC47, LRRC59, LRRFIP2, LSM12, LSM14B, LUC7L, LUC7L2, LUC7L3, LUZP1, LYAR, MACROH2A1, MACROH2A2, MAGEA4, MAGED2, MAP1B, MAP2, MAP4, MAP6, MAP7, MARCKS, MARCKSL1, MATR3, MDC1, MDH2, MGP, MOV10, MPRIP, MRPL22, MTA1, MTA2, MTAP, MTDH, MTHFD1, MTPN, MVP, MYH10, MYH14, MYH9, MYL12B, MYL6, MYL9, MYO18A, MYO1C, MYO1D, MYO6, NAP1L1, NASP, NAT10, NEFL, NEFM, NES, NFIC, NHERF1, NKAP, NKAPD1, NME2, NOL12, NONO, NOP16, NOP2, NOP56, NOP58, NPM1, NSFL1C, NSUN2, NUCLEOLIN, NUDT21, NUFIP2, NUMA1, NVL, P4HB, PA2G4, PABPC1, PABPC4, PABPN1, PAGE5, PAK2, PARK7, PARP1, PAWR, PCBP1, PCBP2, PCNA, PDHB, PDIA3, PDIA4, PDIA6, PDLIM7, PFKP, PFN1, PFN2, PGAM5, PGK1, PHB1, PHB2, PHF6, PHGDH, PKM, PLCD3, PLOD3, PLRG1, PNN, POLDIP3, PPA1, PPIA, PPP1R12A, PPP1R18, PPP1R9B, PRDX1, PRDX2, PRDX6, PRKCSH, PRKRA, PRP4K, PRPF19, PRPF8, PRPH, PRRC2A, PRRC2C, PRSS1, PSIP1, PSMC5, PSMC6, PSPC1, PTBP1, PTBP3, PTEN, PUF60, PURB, PYGB, RAB1B, RACGAP1, RACK1, RAD23B, RAI14, RALY, RAN, RARS1, RBBP6, RBM10, RBM14, RBM15, RBM25, RBM39, RBM4, RBM8A, RBMX, RCC2, RCN2, RFC4, RP9, RPL10, RPL10A, RPL11, RPL12, RPL13, RPL13A, RPL14, RPL15, RPL17, RPL18, RPL18A, RPL19, RPL21, RPL22, RPL22L1, RPL23, RPL23A, RPL24, RPL26, RPL27, RPL27A, RPL28, RPL3, RPL31, RPL34, RPL35, RPL36, RPL37A, RPL38, RPL4, RPL5, RPL6, RPL7, RPL7A, RPL8, RPL9, RPLP0, RPLP2, RPN1, RPN2, RPS10, RPS11, RPS12, RPS13, RPS14, RPS15, RPS15A, RPS16, RPS17, RPS18, RPS19, RPS2, RPS20, RPS23, RPS24, RPS25, RPS26, RPS27A, RPS28, RPS3, RPS3A, RPS4X, RPS5, RPS6, RPS7, RPS8, RPS9, RPSA, RRBP1, RSF1, RTCB, RTN4, RTRAF, RUVBL1, S100A13, S100A6, SACK1H, SAFB, SATB1, SEPTIN2, SEPTIN7, SERBP1, SERPINH1, SET, SF1, SF3A3, SF3B1, SF3B2, SF3B3, SFPQ, SLC25A6, SLIRP, SLX9, SMARCA5, SMC3, SNCG, SND1, SNRNP200, SNRNP70, SNRPA, SNU13, SON, SPATS2, SPECC1L, SPTAN1, SPTBN1, SPTBN2, SQOR, SRP14, SRRM1, SRRM2, SRSF1, SRSF10, SRSF11, SRSF2, SRSF3, SRSF6, SRSF7, SRSF9, SSH1, SSRP1, STAU1, STAU2, STIP1, STOML2, SUN2, SUPT16H, SVIL, SYNCRIP, SYNPO, TAF15, TAF2, TAGLN2, TBCA, TCOF1, TCP1, TFAM, TFE3, TFG, TFRC, THRAP3, TJP1, TKT, TLN1, TMA16, TMOD3, TMPO, TMSB10, TMSB4X, TNRC6B, TOP1, TOP2A, TOP2B, TPI1, TPM1, TPM4, TPT1, TRA2B, TRIM21, TRIM24, TRIM28, TRPS1, TSLIG3A, TSR1, TUBA1A, TUBB, TUBB2B, TUBB3, TUBB4A, TUBB4B, TUFM, U2SURP, UACA, UBA1, UBA52, UBAP2L, UBE2NL, UBP1, UBTF, UCHL1, UPF1, UQCRC2, USP10, VCL, VCP, VRK1, XRCC5, XRCC6, YAP1, YBX1, YBX3, YTHDF2, YWHAB, YWHAE, YWHAG, YWHAH, YWHAQ, YWHAZ, ZC3HAV1, ZCCHC17, ZNF593

Column: 41467_2021_22648_MOESM4_ESM.xlsx-PTENvsIgG_G401-gene
Caption: in a human-induced pluripotent stem cell (iPSC)-derived neuronal cell line (glutamatergic patterned induced neurons [GPiNs]**2**)  Supplementary Data 2
Genes (626): AARS1, ABCF1, ACAT1, ACIN1, ACSL3, ACTA1, ACTB, ACTBL2, ACTN1, ACTN3, ACTN4, ACTR3, ADAR, AHCY, AHNAK, AKAP8, ALDH18A1, ALDOA, ALDOC, ALYREF, AMOTL2, ANXA1, ANXA2, APEX1, APRT, ARF3, ARGLU1, ARHGDIA, ARID3B, ATAD3A, ATAD3B, ATIC, ATP1A1, ATP1A2, ATP5F1A, ATP5F1B, ATP5F1C, ATP5PB, ATP5PO, ATXN2, ATXN2L, BANF1, BASP1, BCLAF1, BRIX1, C1QBP, C1orf35, CALR, CAP1, CAPRIN1, CAPZA1, CAPZB, CASC3, CAVIN1, CBX3, CBX5, CCT2, CCT3, CCT4, CCT5, CCT6A, CCT7, CCT8, CDC37, CDC5L, CDV3, CENPV, CFL1, CGN, CGNL1, CHAF1B, CHD1, CHD4, CHD7, CHERP, CHLSN, CIRBP, CKAP4, CKB, CLIC1, CLTC, COL11A1, CORO1B, CREB1, CRIP2, CRYAB, CRYBG1, CSE1L, CSPG4, CT45A6, CTBP2, CTNNA1, CTNNB1, CTNND1, CTSD, CTTN, CUX1, DARS1, DAZAP1, DBN1, DCX, DDX1, DDX17, DDX18, DDX21, DDX27, DDX28, DDX3X, DDX3Y, DDX41, DDX5, DDX56, DDX6, DECR1, DHX15, DHX30, DHX9, DIMT1, DNAJA3, DNAJB11, DNAJC9, DPYSL2, DPYSL3, DYNLL1, EBNA1BP2, ECH1, EDC4, EEF1A1, EEF1A2, EEF1D, EEF1G, EEF2, EFHD1, EFHD2, EIF2S1, EIF2S2, EIF2S3, EIF4A1, EIF4A3, EIF4G1, EIF5A, EIF6, ELAVL1, ELOA, EMD, ENO1, EPB41, EPB41L3, EPB41L5, EPRS1, ERH, ETFA, EWSR1, FAM120A, FARP1, FASN, FAU, FBL, FKBP4, FLII, FLNA, FMR1, FTSJ3, FUBP1, FUBP3, FUS, FXR1, FXR2, G3BP1, G3BP2, GANAB, GAP43, GAPDH, GATA3, GATAD2B, GDI1, GJA1, GLUD1, GMPS, GNL3, GRHL2, GRN, GSTP1, H1-0, H1-10, H1-3, H1-5, H2AC20, H2AZ2, H2BC18, H2BC21, H3-3A, H4C1, HADHA, HADHB, HDAC1, HDAC2, HDGF, HELZ, HEXB, HMGA1, HMGA2, HMGB1, HMGN1, HNRNPA0, HNRNPA1, HNRNPA2B1, HNRNPA3, HNRNPAB, HNRNPC, HNRNPD, HNRNPDL, HNRNPF, HNRNPH1, HNRNPH3, HNRNPK, HNRNPL, HNRNPM, HNRNPR, HNRNPU, HNRNPUL1, HNRNPUL2, HSD17B10, HSP90AA1, HSP90AB1, HSP90B1, HSPA1B, HSPA4, HSPA5, HSPA8, HSPA9, HSPB1, HSPD1, IDH1, IDH2, IGF2BP1, IGF2BP2, IGF2BP3, IGFBP5, ILF2, ILF3, IMMT, IMPDH2, INA, JPT1, JUP, KHDRBS1, KHSRP, KIF23, KPNA2, KPNB1, KTN1, LACTB, LARP1, LASP1, LDHA, LDHB, LEMD3, LIG3, LIMA1, LIN28A, LLPH, LMNA, LMNB1, LMNB2, LRPPRC, LRRC47, LRRC59, LRRFIP2, LSM12, LSM14B, LUC7L, LUC7L2, LUC7L3, LUZP1, LYAR, MACROH2A1, MACROH2A2, MAGEA4, MAP1B, MAP2, MAP4, MAP6, MAP7, MARCKS, MARCKSL1, MATR3, MDC1, MDH2, MGP, MKI67, MOV10, MPRIP, MRPL22, MTA1, MTA2, MTAP, MTDH, MTHFD1, MTPN, MVP, MYH10, MYH14, MYH9, MYL12B, MYL6, MYL9, MYO18A, MYO1C, MYO1D, NAP1L1, NAP1L4, NASP, NAT10, NEFL, NEFM, NES, NFAT5, NFIC, NHERF1, NKAP, NKAPD1, NME2, NOL12, NONO, NOP16, NOP2, NOP56, NOP58, NPM1, NSUN2, NUCLEOLIN, NUDT21, NUFIP2, NUMA1, NVL, P4HB, PA2G4, PABPC1, PABPC4, PABPN1, PAGE5, PAK2, PARK7, PARP1, PAWR, PCBP1, PCBP2, PCNA, PDCD11, PDHB, PDIA3, PDIA4, PDIA6, PDLIM7, PFN1, PFN2, PGAM5, PGK1, PHB1, PHB2, PHF6, PHGDH, PKM, PLCD3, PLIN3, PLRG1, PNN, POLDIP3, PPA1, PPIA, PPP1R12A, PPP1R18, PPP1R9B, PRDX1, PRDX2, PRDX6, PRKCSH, PRKRA, PRP4K, PRPF19, PRPF8, PRPH, PRRC2A, PRRC2C, PRSS1, PSIP1, PSMC5, PSMC6, PSPC1, PTBP1, PTBP3, PTEN, PUF60, RAB14, RAB1B, RACGAP1, RACK1, RAD23B, RAI14, RALY, RAN, RARS1, RBBP6, RBM10, RBM14, RBM15, RBM17, RBM25, RBM28, RBM39, RBM4, RBM8A, RBMX, RCC2, RCN2, RFC1, RFC4, RP9, RPL10, RPL10A, RPL11, RPL12, RPL13, RPL13A, RPL14, RPL15, RPL17, RPL18, RPL18A, RPL19, RPL21, RPL22, RPL22L1, RPL23, RPL23A, RPL24, RPL26, RPL27, RPL27A, RPL28, RPL3, RPL31, RPL34, RPL35, RPL36, RPL37A, RPL38, RPL4, RPL5, RPL6, RPL7, RPL7A, RPL8, RPL9, RPLP0, RPLP2, RPN2, RPS10, RPS11, RPS12, RPS13, RPS14, RPS15, RPS15A, RPS16, RPS17, RPS18, RPS19, RPS2, RPS20, RPS23, RPS24, RPS25, RPS26, RPS27A, RPS28, RPS3, RPS3A, RPS4X, RPS5, RPS6, RPS7, RPS8, RPS9, RPSA, RRBP1, RRP1B, RSF1, RTCB, RTN4, RTRAF, RUVBL1, S100A6, SAFB, SATB1, SEPTIN2, SEPTIN7, SERBP1, SERPINH1, SET, SF1, SF3A3, SF3B1, SF3B2, SF3B3, SFPQ, SHROOM3, SLC25A6, SLIRP, SLX9, SMARCA5, SMC3, SNCA, SNCG, SND1, SNRNP200, SNRNP70, SNRPA, SNU13, SNW1, SON, SORBS2, SPATS2, SPECC1L, SPTAN1, SPTBN1, SPTBN2, SQOR, SRP14, SRRM1, SRRM2, SRSF1, SRSF10, SRSF11, SRSF2, SRSF3, SRSF6, SRSF7, SRSF9, SSH1, SSRP1, STAU1, STAU2, STIP1, STOML2, SUGP2, SUPT16H, SVIL, SYNCRIP, SYNPO, TAF15, TAF2, TAGLN2, TBC1D10B, TBCA, TCOF1, TCP1, TFAM, TFCP2, TFE3, TFG, TFRC, THRAP3, TJP1, TLN1, TMOD3, TMPO, TMSB10, TMSB4X, TNRC6A, TNRC6B, TOP1, TOP2A, TOP2B, TPI1, TPM1, TPM4, TRA2B, TRIM21, TRIM24, TRIM28, TRPS1, TSLIG3A, TSR1, TUBA1A, TUBA4B, TUBB, TUBB2B, TUBB3, TUBB4B, TUFM, U2SURP, UACA, UBA1, UBA52, UBAP2L, UBE2NL, UBP1, UBTF, UCHL1, UPF1, UQCRC1, UQCRC2, USP10, VCL, VCP, VRK1, XRCC1, XRCC5, XRCC6, YAP1, YBX1, YBX3, YLPM1, YTHDF2, YTHDF3, YWHAB, YWHAE, YWHAG, YWHAH, YWHAQ, YWHAZ, ZC3HAV1, ZCCHC17, ZNF593

Column: 41467_2021_22648_MOESM4_ESM.xlsx-PTENvsIgG_GPiN-gene
Caption: in a human-induced pluripotent stem cell (iPSC)-derived neuronal cell line (glutamatergic patterned induced neurons [GPiNs]**2**)  Supplementary Data 2
Genes (502): ACAT1, ACSL3, ACTA1, ACTB, ACTBL2, ACTN3, ACTN4, ACTR3, ADAR, ADIRF, AHNAK, ALDH18A1, ALDOA, ALDOC, ALYREF, ANXA1, ANXA2, ARF3, ARGLU1, ARHGDIA, ATAD3A, ATAD3B, ATIC, ATP1A1, ATP1A2, ATP5F1A, ATP5F1B, ATP5F1C, ATP5PB, ATP5PO, ATXN2, ATXN2L, BANF1, BASP1, BCLAF1, BRIX1, C1QBP, C1orf35, CALR, CAPRIN1, CAPZA1, CAPZB, CASC3, CBX3, CBX5, CCT2, CCT3, CCT4, CCT5, CCT6A, CCT8, CDC5L, CENPV, CFL1, CGN, CGNL1, CHD1, CHD4, CHD7, CIRBP, CKAP4, CKB, CLIC1, CLTC, COL11A1, CRIP2, CRMP1, CRYAB, CRYBG1, CSE1L, CSPG4, CT45A6, CTBP2, CTNNA1, CTNNB1, CTNND1, CTSD, DBN1, DCX, DDX1, DDX17, DDX21, DDX3X, DDX3Y, DDX41, DDX5, DDX56, DDX6, DECR1, DHX15, DHX30, DHX9, DNAJB11, DPYSL2, DPYSL3, DYNLL1, ECH1, EDC4, EEF1A1, EEF1A2, EEF1D, EEF1G, EEF2, EFHD1, EIF2S1, EIF2S2, EIF2S3, EIF4A1, EIF4A3, EIF5A, EIF6, ELAVL1, ELOA, EMD, ENO1, EPB41, EPB41L3, EPB41L5, EPRS1, ERH, ETFA, EWSR1, FARP1, FASN, FAU, FKBP4, FLII, FLNA, FMR1, FTSJ3, FUBP3, FUS, FXR1, G3BP1, G3BP2, GAP43, GAPDH, GDI1, GNAO1, GNL3, GRHL2, GRN, GSTP1, H1-0, H1-10, H1-3, H1-5, H2AC20, H2AZ2, H2BC18, H2BC21, H3-3A, H4C1, HADHA, HDAC2, HMGA1, HMGA2, HMGB1, HNRNPA0, HNRNPA1, HNRNPA2B1, HNRNPA3, HNRNPC, HNRNPD, HNRNPDL, HNRNPH1, HNRNPK, HNRNPL, HNRNPM, HNRNPU, HNRNPUL1, HNRNPUL2, HSD17B10, HSP90AA1, HSP90AB1, HSP90B1, HSPA1B, HSPA4, HSPA5, HSPA8, HSPA9, HSPB1, HSPD1, HYOU1, IDH1, IDH2, IGF2BP1, IGF2BP2, IGF2BP3, IGFBP5, ILF3, IMMT, IMPDH2, INA, JPT1, JUP, KHDRBS1, KHSRP, KIF23, KPNB1, LACTB, LARP1, LASP1, LDHA, LDHB, LIG3, LIMA1, LLPH, LMNA, LMNB1, LMNB2, LRRC59, LRRFIP2, LUC7L, LUC7L2, LUZP1, MACROH2A1, MACROH2A2, MAGED2, MAP1B, MAP2, MAP4, MAP6, MAP7, MARCKS, MARCKSL1, MATR3, MDC1, MDH2, MGP, MOV10, MPRIP, MRPL22, MTA1, MTA2, MTPN, MVP, MYH10, MYH14, MYH9, MYL12B, MYL6, MYO18A, MYO1C, MYO1D, NAP1L1, NAP1L4, NASP, NAT10, NEFL, NEFM, NES, NKAP, NKAPD1, NME2, NOL12, NONO, NOP16, NOP2, NOP58, NPM1, NUCLEOLIN, NUFIP2, NUMA1, NVL, P4HB, PA2G4, PABPC1, PABPC4, PAK2, PARK7, PARP1, PAWR, PCBP1, PCBP2, PDCD11, PDIA3, PDIA4, PDLIM7, PFN1, PFN2, PGAM5, PGK1, PHB1, PHB2, PHF6, PKM, PLCD3, PLIN3, PNN, PPIA, PPP1R12A, PPP1R18, PRDX1, PRDX2, PRDX6, PRKCSH, PRKRA, PRP4K, PRPF19, PRPF8, PRPH, PRRC2A, PRRC2C, PRSS1, PSIP1, PSMC5, PSPC1, PTBP1, PTEN, PUF60, PYGB, RAB14, RAB1B, RACK1, RAD23B, RAN, RBBP6, RBM10, RBM14, RBM25, RBM28, RBM39, RBM8A, RBMX, RCN2, RP9, RPL10, RPL10A, RPL11, RPL13, RPL13A, RPL15, RPL17, RPL18, RPL19, RPL21, RPL22, RPL22L1, RPL23, RPL23A, RPL24, RPL26, RPL27, RPL27A, RPL28, RPL3, RPL31, RPL34, RPL35, RPL36, RPL37A, RPL38, RPL4, RPL5, RPL6, RPL7, RPL7A, RPL8, RPL9, RPLP0, RPLP2, RPN2, RPS10, RPS11, RPS13, RPS14, RPS15, RPS15A, RPS16, RPS17, RPS18, RPS19, RPS2, RPS20, RPS23, RPS24, RPS25, RPS26, RPS27A, RPS28, RPS3, RPS3A, RPS4X, RPS5, RPS6, RPS7, RPS8, RPS9, RPSA, RSF1, RTCB, RTN4, RUVBL1, S100A6, SAFB, SATB1, SEPTIN2, SEPTIN7, SERBP1, SERPINH1, SET, SF3A3, SF3B1, SF3B2, SF3B3, SFPQ, SLC25A6, SLIRP, SLX9, SMARCA5, SMC3, SNCG, SND1, SNRNP70, SNRPA, SNU13, SON, SPECC1L, SPTAN1, SPTBN1, SQOR, SRP14, SRRM1, SRRM2, SRSF1, SRSF11, SRSF2, SRSF3, SRSF7, SSH1, SSRP1, STAU1, STIP1, SUGP2, SUPT16H, SYNCRIP, TAF15, TAF2, TAGLN2, TBC1D10B, TBCA, TCOF1, TCP1, TFAM, TFG, TFRC, THRAP3, TJP1, TLN1, TMOD3, TMPO, TMSB10, TMSB4X, TOP1, TOP2A, TOP2B, TPI1, TPM1, TPM4, TPT1, TRA2B, TRIM21, TRIM24, TRIM28, TRPS1, TSLIG3A, TSR1, TUBA1A, TUBA4B, TUBB, TUBB2A, TUBB2B, TUBB3, TUBB4A, TUBB4B, TUFM, UACA, UBA1, UBA52, UBAP2L, UBE2NL, UBP1, UBTF, UCHL1, UPF1, UQCRC2, USP10, VCL, VCP, XRCC5, XRCC6, YBX1, YBX3, YWHAB, YWHAE, YWHAG, YWHAH, YWHAQ, YWHAZ, ZCCHC17, ZNF593
